Gene lists read by software from the paper's tables and supplementary files (Rummagene). Names were converted to human gene symbols, whatever the organism studied; row order is not kept.

Genes (5): IFNAR1, IFNAR2, IFNGR1, IFNGR2, IFNLR1
Column: ijms-15-21045.pdf-1-Gene_name; ijms-15-21045.pdf-3-Gene_Name

Paper: PMC4264211
